Paper: PMC6137703
Gene lists read by software from the paper's tables and supplementary files (Rummagene). Names were converted to human gene symbols, whatever the organism studied; row order is not kept.

Column: mmc5.xlsx-TableS4-Table_S4_Gene_clusters_identified_from_the_learned_TF_map_together_with_CRISPR_scores_in_K562_Related_to_Figure_5
Caption: (Transparent Methods). In doing so, we obtained 11 gene clusters (C1-C11; Figure 5E and **Table S4**)  Table S4. Gene Clusters Identified from the Learned TF Map Together with CRISPR Scores in K562, Related to Figure 5
Genes (1841): MAD2L2, SYTL5, SNIP1, CFL1, MUCL1, ZMAT5, GTF2H3, CXCL6, MCMBP, NUP62, USP39, RRM1, SLC46A3, P2RX6, PHB2, HERC6, CXCL10, DET1, SLFNL1, DCTN3, PSMD2, LCORL, POLR2D, LSMEM1, TGIF2LX, RPL8, PMPCB, BCCIP, ZBTB2, CEBPZ, ANTXR1, DEFB121, NRN1, RPL15, SCAF1, MRPL37, KRR1, ANKRD11, TIMM44, NTF3, COPB1, NOB1, RPA3, NDC80, MYH9, PTPN11, MRPS25, DPAGT1, TRAPPC1, RPL10A, PSMA4, PTCD3, CBR4, METTL1, CTC1, CSN1S1, WDR43, PCDHB13, COX15, VAPB, PKMYT1, SNAPC4, POLR1E, HTR2B, CCDC116, C1QTNF3, PCYT1A, C9orf85, PRPF3, PSMD4, CPSF3, C9orf153, TAF1, AAMP, SRSF2, MED22, MCRS1, RAB21, GPR75, MRPL20, ZFP1, TFRC, CLDN18, RPS15A, NME5, CDKL5, ANAPC10, RPL30, GATAD2A, GINS1, MYC, EIF1AD, KRTAP1-5, SYS1, NFE2, SMS, MED26, ZNF780A, GUF1, MCL1, CIAO1, MRPL38, NOL6, H4C11, U2AF1, MRPL44, DNAAF8, PPAN-P2RY11, TUBGCP4, TOMM20, ARHGEF4, POLR1B, SACM1L, EXOC3, CPB2, EIF2S1, NXF1, PSMA7, MED10, XG, CSDE1, TXNRD2, KIF27, MED8, CLPP, SPRTN, RTCB, UACA, FBXW11, TLE1, POF1B, MRPL16, ECD, SLC25A30, GAPDH, BCL2L1, RPS15, SLC10A5, RPA2, NSA2, SNRNP25, FTSJ3, NUP133, CHMP6, ATP6V1B2, PHB1, DLAT, MYBL2, METTL16, DTX2, ARMH3, PECR, EIF2AK4, CDIPT, THSD1, BCLAF3, EIF3C, WARS2, HSPA9, SDHA, RGP1, EFTUD2, MBTPS2, CLRN2, INTS5, MARS2, SRP54, UGT2B7, TMEM161B, GTF3C3, SERPIND1, KCNA2, POLR2E, OCRL, KDM2B, IBA57, COPA, WAC, PLN, PLEKHG2, PSMD13, PGS1, POLE2, SNRNP70, CENPT, DDX54, BRAF, ZNF850, RPP21, NFS1, CPSF2, TYMS, FOXA3, WDR70, YRDC, UBA1, MED24, MTOR, KPTN, RNMT, NPAS1, DNM1L, MEN1, RBX1, IL33, COMT, CSNK2B, PEX16, MTPAP, CSRNP1, CAD, SNRNP35, RPS29, NR2F2, EIF3K, VPS54, ZNF607, URB1, DARS2, TBL3, NIPAL1, SF3A2, ABHD17B, DDX49, PCNT, SPINK13, GPN1, EEF1A1, ZC3H18, ADSS2, LPCAT3, MACROD1, GRB2, PRPF4, RPL13A, MRPS21, ARIH1, PWP1, AFG2B, RPP38, CCDC169, RANBP3, GGPS1, DDX23, USP22, AHCY, STEAP4, TBC1D3, ZC4H2, UBA52, PGAM1, CDKN3, ZBED11, VPS16, FNTA, HNRNPK, WDR1, PTPRH, ELL, LDB1, LSM12, SORT1, TARBP2, TPD52L1, FAM50A, CTAGE9, POLR1G, NUP98, CHAF1A, SH3D19, PSAP, GTPBP4, RPS6, PCNA, INTS15, RAD23B, HGS, HVCN1, RBBP6, COQ4, TAF10, WWOX, CACTIN, NRGN, VPS28, PRDX2, SNRPD3, EEF1E1, RARS2, WNT7B, PLCB3, RASGRP2, RAB5A, LARS2, RFK, SNAPC5, RPAP1, CHMP2A, PPP3R1, MIS18BP1, RPS3, HIC2, ACSM2B, STBD1, TAPT1, HIRA, AAAS, HCFC1, HUS1, RPL18A, RPS13, HARS2, UTP6, ZNF439, PAFAH1B1, TIGD3, ZFP82, MAP2K5, VPS25, GPC3, ANXA1, EIF5A, GADD45GIP1, RPS7, CLASRP, GINS4, ATP6V1A, POLR3H, MMACHC, SPG21, DOCK6, GNAZ, ATP6AP2, METTL18, DGCR2, EBLN2, AADACL2, YKT6, HNRNPC, ATL3, IL2, RPL7A, SF3B3, DDX46, SNRPC, PSRC1, POLR2A, MECOM, PMVK, POLRMT, ADAT3, PPP2R3C, H2AC14, ANKRD17, RNF141, BYSL, RBM24, DNAJC17, SSBP3, HINFP, CUL3, XRCC3, ZNF708, PCBP1, POP1, GSC2, ECT2, AEBP2, CCT8, PPRC1, SRCAP, ARHGAP22, SGTB, EIF3F, UBL4B, GPATCH8, SAMD3, TAF6L, SLAIN1, EIF6, DHDDS, CTNNBL1, ZNF668, CMTR1, TELO2, GLYCTK, POLR2J, ALDOA, ABCE1, PFDN5, SAP30BP, RCC1, ADH1A, ATP1A1, VWA7, DLD, ELP6, CDC37, RBM19, PI4KA, SLC20A1, CDK7, TAF8, ATP5F1A, NDRG3, GNB1L, TSEN2, FAM78A, ANAPC4, RPS23, PPM1B, TIMM13, ACTR8, NOL8, EIF4A3, RPS19, TIMM10, SNRNP27, USP35, MED13L, GFM1, ISM1, KIN, RPLP2, BPGM, CAB39L, LRPPRC, RPS25, MED16, RPS14, RFC3, SRSF10, TRMT112, ZDHHC17, MCM3, WFDC13, DOHH, AGPAT5, UBB, NRXN3, CENPA, SRRM1, THOC3, MAP2K3, PRMT5, SS18L2, MAVS, ZDHHC8, NEIL3, SRRT, RPL32, SRSF3, EMC1, LAMTOR4, TUT1, GNL2, MIPEP, CTR9, WDR74, WDR82, INPP5A, CSE1L, SHF, GTF3C4, LMO2, PSMD3, EIF2B1, ESAM, BCR, MYO1B, AURKB, TOP3B, LAMC3, H3C15, WDR5, FOXO1, ZSCAN2, PPAN, RPL34, TADA2B, ZNF273, HSPH1, NCBP2, ESS2, MCM2, YAE1, RTP4, DDX20, PHF11, ZSWIM8, PABPC1, TSEN54, GFER, PSMA1, CDC5L, SLC19A3, CBFA2T3, SESN2, LRTOMT, ZNF280C, UBE2M, CDC123, PDCD11, TACC3, IFNK, ATP5MF-PTCD1, R3HDM2, MCM5, RHEB, NOL9, ILF3, NAE1, BMP3, CNN3, YJU2, MRPL23, SAE1, AGAP9, RARS1, VARS2, NMT1, PRMT1, PSMB7, POLR2B, SERPINB10, ELP5, FOCAD, RPL11, KRABD1, TANGO6, RPL24, TCOF1, MRPL34, TMED2, PYGM, CIAO3, DHX38, ZCCHC14, HSCB, RRP12, MRPS16, TPX2, GLE1, MAGOH, ZFP91, GINS2, KARS1, NOL12, UNC5B, CDCA5, WDR36, ZNF573, COX4I1, KCMF1, MRPL45, BIRC6, H4C12, ERCC2, SMC2, CAMK4, PDK4, TUBGCP2, SLC10A1, AQR, GPKOW, ABL1, MYBBP1A, CTPS1, NOC2L, RPTOR, ROMO1, DEFB116, RPL29, SMG5, SKP1, NPIPB5, TIPARP, EIF2B3, MRPS18A, HTATIP2, FYTTD1, EIF3B, TUFM, TKT, PNKP, LSM3, SCARB2, PSMD6, STATH, NPRL2, C22orf39, HNRNPL, EBNA1BP2, ALG2, RINT1, ATP6V1D, TCF3, RPL4, PATL1, DPH1, SCFD1, SART3, CLDN5, DDX21, OSBP, ZNF480, PPP2R5A, RTEL1, RANGAP1, DLG5, PAICS, GFPT1, DEPDC5, PRC1, MAPK14, GET1, SPCS2, DDX39B, GOLGA5, HAUS8, H2AC13, MOB3B, ASCC1, PFAS, THOC5, NOP10, ANTKMT, YDJC, CCNA2, TAF1C, RPP30, HAUS3, ZBTB47, UGT2A3, TCP1, GART, PHOX2B, SCD, HMSD, SLC38A6, LRR1, SUGP1, SLC38A10, UBE2N, SPINK2, CDC23, TOP2A, MVD, CLGN, IDH3A, SNRPD1, DDX39A, DYNC1H1, TCTN1, FPGS, RPL37A, MRTO4, PTEN, H4C15, MMS19, MAOA, APOA2, ZNF280B, RPL23, SNAP29, RIF1, VPS18, TMEM52B, CHKA, PHLDB1, WRAP73, MED12, MAT2A, FAM135A, CD36, TMPRSS11E, RPL36, SERF1A, C2, TUBAL3, LTV1, CHERP, CDC50B, COPE, GRM6, CDC20, MED27, WEE1, HMGCS1, CNNM4, TEDC1, FRY, RBM14-RBM4, PSMC4, NFYC, ENO1, UPF2, UTP20, XRN2, ZC3H3, MSX1, ARCN1, CHMP5, SERTAD3, MRPL21, PPCDC, NSL1, KCNQ4, KIF20A, TBCEL, CLTC, CD9, SP140, INO80, CRLS1, ATP2C2, SHMT2, NUP107, NOL11, ISG20L2, DHODH, CYB5B, LARS1, ZNF808, SNRPF, RBM39, TMEM244, HAPSTR1, ADH5, BMS1, HEATR1, ISCA1, UBE2I, EIF4B, GRWD1, PLK1, RPL37, TANGO2, ZNF302, HPS3, ANAPC7, PRR13, PKM, CHEK1, DAD1, TBCB, EIF3A, PPIL2, ZNF148, HK2, NARS1, MRPL4, UBE2G1, GPN3, DLST, POLR2H, MRPS7, CAPN9, PMAIP1, RMDN2, CDC6, TP53RK, NOC4L, CRACDL, SOS1, ARL2, DBR1, CASP2, MTRF1, SEPTIN5, KIF11, DNAAF10, AMACR, TSPAN31, TTF2, SP1, DDX6, EXOSC10, AARS1, RTP2, PACRGL, EIF1AX, TOP1, TRRAP, TFDP1, PSMB4, RPL9, ESPL1, PRPF19, PDHB, U2SURP, MRPL28, DHX33, COPS5, HSPA5, FERRY3, TSPYL2, RPL18, MTHFD1, NBAS, UQCRC1, MPHOSPH10, CCT2, POLA1, DARS1, GPC5, C9orf78, CDS2, DNASE2B, HEATR3, APOH, RUVBL1, FIS1, VARS1, LEO1, FHL2, TRMT61A, RANBP3L, CIBAR2, PABPN1L, MTHFR, DDX1, THAP7, BSG, LRIT3, UGT2B28, XRCC5, MED15, RABGGTB, TCEAL8, ZDHHC11, NOP2, SF3B2, NAPA, SLC7A4, NUP214, PPP2R5B, COX5B, RPL22, MYO7A, EIF3D, PTPN1, TTC27, CIDEC, GRPR, STRIP1, SCGB1C1, NOXRED1, SULT1B1, SDHB, GUK1, CCDC152, CNOT7, ABHD11, SERTM1, SRP9, MED7, PTCD1, RBBP7, INTS9, NXNL2, U2AF2, CLP1, DAXX, RANBP6, IGSF3, GNL3L, ETHE1, SMG6, PFN1, ZNF830, PRPF31, RTTN, POLR3A, KDM2A, FRRS1L, MCM7, HSP90AB1, PHF5A, FHOD3, MED1, ACO2, DOLK, KIF18B, RBBP5, PPP5C, CAMK2G, TXN2, NRBP1, TMEM63B, HJURP, ZSCAN4, TBC1D2, SP7, MRPL41, TERF2, SKIC8, RSL24D1, EXOSC6, SLC25A51, RPS10, OVGP1, AKAP3, GNPDA2, CCDC86, AIF1L, GLA, AZIN1, SPEN, STRAP, FAM149B1, EFCAB9, ZNF420, CMIP, C1orf162, TSPAN6, ETF1, RPL6, ASMTL, ABCB7, PES1, GPS1, INPPL1, YBX1, GDA, ZBTB11, RPL3, SNRPE, IMPDH2, TFIP11, KANSL2, QRSL1, KANSL1, NAMPT, RCC2, XPO1, PFDN6, MRPL39, GCLC, ZAR1L, KPNB1, RPL7L1, BRD9, FLII, C17orf78, RAF1, RUVBL2, NIP7, CDC45, ZNF335, NUP155, AGMAT, COG6, RDH8, TEX36, AIFM3, CLNS1A, DPF2, DDX51, ZMIZ1, GUCY1B1, MAP3K11, RPL26, GTF2B, AURKA, SUPT5H, EP300, OGDH, ARL14EP, MRPL43, MRPL51, NEU2, LENG8, ZNHIT2, ANAPC2, MRPL10, MNT, PPP1CA, CINP, DHRS4L2, TRMT2A, CRKL, RARG, MRPL17, YIPF3, VPS52, RPL38, GSE1, GTF3A, DGCR6L, RANBP1, SUPT7L, AATF, PCSK5, COX4I2, FGF13, SMG7, KAT5, MINAR1, NUTF2, LUC7L2, ANP32B, ZFPL1, POLR3B, MFAP1, ATP6AP1, YPEL1, RPS21, SOHLH2, PAM16, AREG, NBR1, MCM6, NHP2, DNLZ, GPR156, ZNF622, PPAT, PPEF1, MED17, ZNF562, JKAMP, RPL27, SHOC2, ZNF600, SSBP1, DNAH12, SGMS1, C19orf53, MICOS10, TCF20, MRPS10, TMEM258, RAD21, UBE2A, POU5F1, GP1BB, MVK, VCP, CHGA, RPS8, PSG5, RFC4, MRPL53, MATR3, CIAO2B, CLTCL1, RRP9, SLC1A5, LYL1, PCID2, YARS2, KIF23, CSTF3, REXO2, TRDMT1, ZNF816, SRP68, ZNG1A, RPL12, HSPA14, DHX16, SBNO1, GTF2E2, DCAF16, RRN3, MTAP, SEPHS1, SHE, RBM25, GTF3C1, WDR75, NUDCD3, SPRED1, GARIN1B, SYNPO2L, TTI1, COA5, COPS3, DDX47, TTI2, FKBPL, EQTN, TARS1, PPIE, TRAPPC5, TSLIG1, TMEM203, RPL35, PPP1R2, OXER1, ZFPM2, TBCC, YTHDC1, RPL7, PSMC3, ZCCHC7, PITRM1, ATP2A2, KCNK4, AFG3L2, TMED10, FDXR, SLC25A14, MRPL46, MB21D2, GALK2, POLR1F, LTO1, NPEPPS, CHTF8, BAZ2A, RPS2, CCT5, CDK9, KAT8, MND1, PSMB6, SPIN1, ATP5PO, GNL3, RPLP0, FHDC1, BCS1L, UMPS, SARS2, C4orf33, RCL1, MRPL42, YWHAE, TXN, STK17B, ELOF1, SCAP, NOP16, CHCHD3, PRELID1, OSGEP, NOP9, TBCA, ATP5MG, MOCS3, BTF3L4, RAD51, IPO13, NR5A2, TRNAU1AP, CENATAC, RPL17, EIF3CL, RPL13, PRDM8, TUBG1, COX17, RACGAP1, TAF13, EFCAB5, RPS16, NCAPG2, NVL, ATP6V1E1, ZFP36, TMEM237, NUDT21, SETD1B, THAP11, ABCC1, PPP1CB, SMU1, NUP93, MCM3AP, TBATA, PCDHGB6, MNAT1, SEC61A1, PSMA6, PUF60, FGFBP1, DLGAP5, DPH3, PSMB3, ZEB2, MPL, EXOSC7, POLA2, TRMT5, BACH1, CARS1, UTP14A, SNUPN, KDM8, PEX26, RPL10, KCTD21, CCL2, TMEM168, MTCH2, ARPC4, MAK16, CHD4, SMC1A, NDUFAB1, ALDH18A1, POLG, LIPT1, NRDE2, SNX30, SF1, XAB2, NOL10, PPP2CA, EMC8, ZBTB7A, DHX8, HES1, HAUS1, POLE, NAT10, GMPS, TNFSF15, ZMAT2, CYP3A4, MYOM2, COX11, USP5, IGLL5, MRPS24, XRCC6, PSMG4, GATA1, FGF17, FARS2, TUBB, SMG1, EIF2B2, SLC7A6OS, FKBP1B, ELAC2, NCAPD2, RGS4, NUP160, ITPRIP, MTA2, JTB, FAU, GCNT1, CBX8, ARHGDIB, WDR33, NUP85, NPS, PATE3, GSS, ARMCX1, HOOK3, RPP14, SCO2, LIG1, EIF5, COG4, WDR12, KPNA6, MSS51, RLN1, TSR1, SMARCB1, WDR18, TACR2, IER2, NCAPD3, BLOC1S1, TET3, UFC1, LDB2, ARMC7, CXCL11, DGCR8, HSPD1, CFAP96, KRI1, DPM1, PIM1, TLR6, UPF1, SLFN12, SLC7A5, MAPKAPK5, DYNLRB1, MTG2, DDX56, FIBCD1, POLR2G, CDKN2B, CENPW, RPL5, SNRNP200, ALG11, RAD51C, METTL17, AK6, EIF2S2, RPS12, PSMG3, ABCD4, MAU2, LRRC31, NUS1, AGPAT1, RBM14, ACRV1, MAB21L1, ADAMTS5, SPESP1, ANAPC15, VPS53, ST20-MTHFS, OPN1MW2, EXOSC4, AHCYL1, MRPS34, FLVCR1, WDR83, PPM1F, SRBD1, GON4L, ELSPBP1, PRIM1, RNF8, ERCC1, KEAP1, RAD51AP1, RAD18, GAB2, INTS12, PDRG1, SCGB3A2, DOCK11, MRPS18B, PRPF38B, PVALB, ECHDC1, CCDC169-SOHLH2, BKGD, THOC7, PDE1B, NUDC, CCT4, ATP5F1B, ARHGAP11A, C9orf72, POLR3K, CWF19L1, KIFC1, RPS9, NAA25, DAP3, SLC6A14, RPN1, ZNF354B, SART1, SMIM19, ZNF407, HNRNPH1, RPS28, IL15, JAK2, GSTM1, TRIAP1, TRUB2, TMPRSS11F, TRIM52, TNFRSF10D, WNK1, YARS1, CD81, TSR2, PELO, ORC6, SLC25A43, CNTN2, LSM7, FARSA, NUBP1, DHFR, PMF1, INTS3, EEF2, SRSF7, QRFP, CTDSP2, TRAPPC3, INTS8, FDPS, PWP2, ATP5F1D, NSF, RFT1, POLR1A, ZNF440, ZNF429, RPSA, RAB36, NELFB, TONSL, INKA2, HYOU1, PSMB2, AKAP4, GANAB, MOSMO, CYB5R3, DNAJA3, STX17, COMMD6, CABIN1, S1PR3, SPOCK2, RIOK1, UTP15, NLE1, EDNRB, ANAPC5, CCT3, EXOSC2, EIF3L, NME8, FNTB, ISCU, AIRIM, EIF3G, CLPTM1, HDAC3, EVI2B, SFPQ, CCNYL1, MRPS6, NADK, SRF, DIMT1, SAMM50, UXT, RCCD1, NUP88, RTF1, PARP15, CYC1, MICOS13, ASAH2B, RPL14, BID, HPGD, CSF1, POLR2L, RBM17, RIC3, INTS1, GPX6, PUS3, RAB19, TIMELESS, RRP1, PLAU, SLC16A1, BRF2, TIMM23, MTIF2, PHGDH, C1GALT1C1, CDT1, TRMT10C, MGAT3, FEN1, TUBGCP3, TEX10, GEMIN4, NSMCE1, ANKLE1, ZFC3H1, UBE2S, HELLS, GRPEL1, KTI12, CDC42BPG, OMG, SCARF2, KRT6A, BBX, RAB40A, TRAIP, PCF11, RPA1, PTPRC, TARS2, SMC4, SLC12A9, HSD17B10, CDH24, RHOC, UBA3, TUBGCP6, SPMIP2, DCTN5, CCT7, GOSR1, AFG2A, SF3A3, ARL9, TPT1, SPC24, ZMYM3, MED14, PPP2R1A, AARS2, RPS5, ZNF841, CYP4Z1, ATIC, BIK, POLR2J2, SRSF1, PSMB5, NUP188, CHI3L2, MADD, EFR3A, ATP6V1H, POLR1C, RPS27A, SLC38A5, DYRK1A, SPC25, SERPINB4, MAP7D1, ZNF709, ALYREF, DHX30, RPL27A, CLCN3, MED30, RBBP4, GET3, POLR2C, PRORP, ZNF26, OSBPL7, INTS4, DCTN2, GSTP1, C1orf141, ABCF1, BRD2, MBD3L3, HAUS5, MRPS12, MDC1, BANF1, HSD17B12, CELSR2, FBL, ATL2, SMARCD1, ATP11A, VPS29, LIN52, SLC35G2, STARD13, EXOSC5, RPL23A, MDN1, VPS13D, BAG6, NEDD8, NGDN, PCM1, NIPSNAP3A, DNM2, RFC5, CDC73, EIF2S3, EPRS1, FADS2, SMARCA4, SSRP1, SOD2, EIF4G1, MED18, TCEAL7, AP2S1, MASTL, SUPT16H, ANKS3, TBC1D14, UTP23, SULT1E1, PSMD1, BUD31, NKX3-2, MED20, AGFG1, KLRF2, AMHR2, PSMD12, IPO7, BDP1, DDX11, GDPD5, GINS3, MOK, RTF2, CGGBP1, MCM4, CAND2, GNAI1, AKNAD1, ACIN1, NOP56, TUBB8, DHX35, ELP3, ATRIP, GRHPR, IL10, CUL9, POLD2, RAD9A, SF3A1, SNRPD2, LDOC1, RTN4R, ZNF483, CARS2, VMP1, UQCRC2, CORIN, ATR, URB2, MTR, DDOST, STIP1, KCNMA1, TSSK2, WARS1, MAPK1, DNMT1, PSMB1, PGD, MIS12, HNRNPU, RPAIN, TRPM7, WTAP, NDOR1, NOC3L, PIAS4, EEF1G, MRPL33, TAS2R7, COASY, CASD1, DKC1, CMC4, RTRAF, RRM2, WDR25, SIN3A, MAP9, MMS22L, TRIM28, MMGT1, RFC2, PTPN23, MSL1, KLF1, RPS20, ZNF468, POLR3C, PIAS1, SF3B4, DDX10, CYYR1, TAF6, SREBF1, ATP1B3, SP3, TTC39B, AFM, ITPK1, UTP25, BTNL3, INCENP, FERMT3, CGRRF1, KRTAP21-3, AURKAIP1, SSU72, PDCD2, ZNF528, NCBP1, CIAPIN1, TOMM40, NRF1, NARS2, KIR2DL3, YJU2B, HSD17B11, PAK1IP1, ERCC3, GABPB1, CDK1, PSMC5, WDR7, WDR26, LCMT1, KMT2A, MOB4, CFAP141, EIF4A1, ATP6V0C, LAMTOR2, MCTP2, LSM2, GTF2H4, SLFN5, GOSR2, PTPMT1, KIAA1210, AADAT, SMCHD1, CDC16, TMEM45A, PNPT1, MRPL40, DUSP26, NDUFA13, SEC13, RAB33B, H2AC18, GPN2, C11orf65, WDR3, UBE4B, LEMD2, SMTN, IMP3, ATG2A, BRMS1, IARS1, IGSF6, DHX15, DDX24, ATXN3, RAB8B, KCNJ2, FOXE3, PPP4C, URAD, ADAMTS3, C3orf52, LIPM, EIF3E, NPIPA1, ADSL, TNPO3, PABPN1, CYCS, PPA1, CENPM, CYP39A1, EXTL1, PELP1, WDR77, NOP58, FAM32A, DDX41, ARVCF, GGA3, GMPPB, RPS18, THG1L, PDE4DIP, TPI1, POLR3E, ORM2, CPSF1, GRAMD1C, TICRR, GSPT1, KANSL3, TMEM216, ATP6V0B, GTF3C2, PDZD9, TRAFD1, ZFAND3, YIPF7, ZNF280A, SLC1A1, URM1, SPP1, EAF2, PROZ, SIPA1, DTL, ZC3H4, BAP1, PNO1, COPZ1, SDHC, DDB1, EIF3I, SON, THAP1, MYB, PISD, C1QTNF7, MEPCE, POLR2I, CTU2, MBD3, CAPZB, ATP5PB, POLR2F, SERPINB7, CKAP5, ACBD4, KLRC3, NAPG, SLC25A45, CEP57, HARS1, EDC4, POP4, POLR3F, HHLA2, WDR46, ZNF845, PI4K2B, RPS11, BIRC5, DDX55, PTPRN
